Paper: PMC10751328
Gene lists read by software from the paper's tables and supplementary files (Rummagene). Names were converted to human gene symbols, whatever the organism studied; row order is not kept.

Column: DataSheet1.xlsx-Table_S1-Table_S1_List_of_primers_used_in_real-time_RT-PCR_validation
Caption: Click here for additional data file
Genes (7): AEN, CCNB2, CDK2, CDKN1A, CDKN2B, FOXM1, GAPDH
